Gene lists read by software from the paper's tables and supplementary files (Rummagene). Names were converted to human gene symbols, whatever the organism studied; row order is not kept.

Genes (11): BSN, DLST, FTCDNL1, GATAD2B, L3MBTL2, MED24, NCAM1, SFMBT1, SLC39A8, VPS54, YLPM1
Column: DA2024-5515448.nxml-Table_1-PP_H3

Genes (10): FTCDNL1, GATAD2B, L3MBTL2, NCAM1, NICN1, SFMBT1, SLC39A8, VPS54, YLPM1, ZPBP2
Column: DA2024-5515448.nxml-Table_1-SNV_PP_H4

Genes (80): ABO, APEH, ATG16L1, ATG5, CA10, CADM2, CAMK2A, CARD9, CDC37, CDHR4, CDKAL1, CELF4, CREM, DLST, DRD2, FAM120A, FCGR2A, FIGN, FOXP2, FTCDNL1, FUT2, GATD3, GPR35, IL10, IL12B, IL18R1, IL18RAP, IL23R, INAVA, IRGM, LACC1, LIME1, LINC02210-CRHR1, LNPEP, MUC19, MUC6, NCAM1, NCK1, NOD2, PARK7, PER3, PKP4, PLEKHH2, PPP2R3A, PSCA, PTPN2, PUS10, RERE, RORC, SATB2, SBNO2, SCAMP3, SEMA3F, SFMBT1, SHISA6, SLC39A1, SLC39A8, SMAD3, SNAPC4, SP140, STAG1, TCF4, TLR9, TMEM106B, TNFRSF14, TNFSF15, TRIB1, TRPS1, TTC33, TYK2, UBE2L3, URAD, USP4, VAMP3, WDPCP, YLPM1, ZMIZ1, ZNF423, ZPBP2, ZSCAN31
Column: 5515448.f2.docx-4-Mapped_gene

Genes (55): ALAS1, ARFGAP2, ARHGAP27, ARL17B, ATG16L1, BBX, BMAL1, BSN, CADM2, CREM, CUL2, DAG1, DENND1B, DLST, DPYD, DRD2, ELAVL2, FAM120A, FBXL17, FIGN, FTCDNL1, GABBR1, GATAD2B, GRM8, IL23R, KANSL1, MAPT, MBD5, MED24, NCAM1, NKD1, NOD2, OTUD3, PAX6, PLCL1, PLEKHH2, PPP2R3A, PSEN2, PUS10, RABGAP1L, RERE, SFMBT1, SHISA6, SLC39A8, SORCS3, STAG1, TCF4, TLR9, TMEM106B, TSNARE1, USP34, WDPCP, YLPM1, ZC3H7B, ZSCAN31
Column: 5515448.f2.docx-5-Mapped_gene

Genes (29): ATG16L1, BSN, C1orf141, CADM2, CELF4, CREM, DLST, DNAH9, DRD2, FAM120A, FTCDNL1, GABBR1, GATAD2B, L3MBTL2, MED24, NCAM1, NKD1, NOD2, OTUD3, PUS10, RBM6, RERE, SLC39A8, TLR9, TMEM106B, USP34, VPS54, YLPM1, ZSCAN31
Column: 5515448.f2.docx-6-PLACO_1

Genes (29): APEH, ATG16L1, CADM2, CDHR4, CELF4, CREM, DLST, DRD2, FAM120A, FTCDNL1, GATAD2B, IL23R, L3MBTL2, NCAM1, NCK1, NICN1, NOD2, PUS10, RERE, SHISA6, SLC39A8, SP140, TCF4, TMEM106B, VPS54, YLPM1, ZNF423, ZPBP2, ZSCAN31
Column: 5515448.f2.docx-6-MTAG_1

Genes (19): BTN2A1, CELF4, FAM120A, FTCDNL1, GABBR1, GATAD2B, H3C8, H4C1, L3MBTL2, NCAM1, NKD1, PUS10, RERE, SERBP1, SLC39A8, TLR9, TMEM106B, YLPM1, ZSCAN31
Column: 5515448.f2.docx-7-Nearest_gene

Genes (149): ABT1, ACO2, AIF1, ALAS1, AMT, ANKK1, APEH, AS3MT, ATF6B, ATG16L1, ATP2A1, ATP6V1G2, ATXN2L, BAG6, BORCS7, BSN, BTN2A1, BTN3A2, C6orf136, CADM2, CAMKV, CDHR4, CELF4, CFB, CREB3L4, CREM, CSNK2B, CUL2, CYLD, CYP17A1, DAG1, DALRD3, DDR1, DLST, DRD2, EHMT2, ELAVL2, EP300, FAM120A, FBXL17, FIGN, FKBPL, GATAD2B, GNAT1, GPANK1, GPSM3, GPX1, GRM8, GTF2H4, H1-5, H1-6, H2AC16, H2BC13, H2BC15, H2BC17, H2BC4, H3C11, H3C12, H3C2, H3C3, H4C13, H4C3, HLA-B, HLA-C, HLA-DOB, HLA-DQA1, HLA-DQB1, HLA-DRA, HLA-DRB1, HSPA1L, IL20RB, IL23R, IL27, IP6K1, LAMB2, LSM2, LST1, LY6K, MON1A, MPHOSPH9, MSH5, MST1, MST1R, MUCL3, MYL11, NCAM1, NICN1, NOD2, OR2B2, OR5B17, OTUD3, PAX6, PCCB, PGBD1, PHF5A, POLR3H, PROX2, PRRC2A, PSCA, PSORS1C1, PUS10, RABGAP1L, RANGAP1, RBM5, RBM6, RERE, RHOA, RNF123, SANBR, SEMA3F, SFMBT1, SFTA2, SGF29, SH2B1, SKIC2, SLC22A4, SLC22A5, SORCS3, STAG1, SULT1A2, TCTA, TEF, THADA, THEM6, TLR9, TMEM106B, TMEM161B, TNXB, TOB2, TRAIP, TRIM26, TRIM31, TRIM39, TTC12, TUBB, TUFM, UBA7, UGP2, USP4, VARS1, VWA7, WHR1, YLPM1, ZC3H7B, ZKSCAN4, ZKSCAN8, ZNF311, ZSCAN16, ZSCAN26
Column: 5515448.f2.docx-8-Gene

Genes (8): BTN3A2, C4A, FLOT1, MSH5, PCCB, PRSS16, ZSCAN26, ZSCAN9
Column: 5515448.f2.docx-9-Gene

Paper: PMC11919111
